Source: Rummagene, which extracts columns of genes from supplementary tables. Genes are given as human symbols even where the study used another organism, and not in the table's order.

Genes (1756): AAGAB, AARSD1, AATF, ABAT, ABCB7, ABHD1, ABHD16B, ABHD4, ABHD5, ABLIM1, ABR, ABRACL, ACAP1, ACKR3, ACKR5, ACOT11, ACP3, ACP5, ACP7, ACSL1, ACSL6, ACSS1, ACSS2, ACTMAP, ACTN1, ACY3, ADA2, ADAM12, ADAMTS17, ADAMTS2, ADAMTS5, ADAP1, ADAT3, ADCY3, ADCY7, ADCY9, ADGRE1, ADGRE3, ADGRF1, ADGRG5, ADGRG6, ADGRG7, ADH1C, ADORA2B, ADORA3, ADPRH, ADTRP, AFG3L2, AGAP3, AGO3, AGPS, AGRP, AHCYL1, AIF1, AIFM2, AK1, AKAP1, AKAP10, AKAP13, AKAP7, AKNA, AKR7A3, ALDH1A1, ALDH1A3, ALDH4A1, ALDH5A1, ALDH9A1, ALG1L2, ALOX15B, ALPK3, ALS2CL, AMBRA1, AMD1, AMOTL1, AMPD3, AMT, ANAPC2, ANGPT1, ANGPT2, ANGPTL2, ANGPTL5, ANGPTL6, ANKMY1, ANKRD1, ANKRD13C, ANKRD17, ANKRD22, ANKRD28, ANKRD33, ANKRD42, ANKRD53, ANKRD6, ANKS1B, ANO6, ANXA11, AOAH, AOC2, AP1G1, AP1S2, AP2A1, AP5S1, APC, APH1B, APMAP, APOBEC1, APOBEC3B, APOC1, APP, AQP1, AQP10, AQP11, AQP8, AQP9, ARAP3, AREG, ARG1, ARHGAP22, ARHGAP27, ARHGEF10, ARHGEF15, ARHGEF16, ARHGEF25, ARHGEF26, ARHGEF7, ARK2N, ARL5C, ARL9, ARRB1, ARRDC1, ARRDC5, ASCL1, ASGR2, ASXL1, ATE1, ATF6, ATF7, ATN1, ATP2B1, ATP6AP1, ATP6V1E1, ATP6V1E2, ATP8A1, ATP8B4, ATPAF2, ATXN7, ATXN7L1, AURKB, AVEN, AVIL, AVP, AVPI1, AXDND1, AZU1, B3GNT2, B3GNT7, B9D2, BAALC, BACE2, BACH1, BANP, BATF2, BAZ2B, BCAT1, BCL2, BCL2L15, BCL2L2, BCL9, BCO1, BCR, BEGAIN, BEND5, BHLHE23, BICC1, BICDL1, BIK, BIN2, BLNK, BMF, BMI1, BMP8A, BMP8B, BMPR1B, BOK, BORCS6, BRAT1, BRD4, BRF1, BSN, BTBD3, BTN3A2, C10orf105, C11orf21, C11orf42, C15orf61, C15orf62, C16orf89, C18orf54, C19orf84, C1QL1, C1QTNF3, C1orf141, C1orf216, C1orf35, C1orf54, C20orf141, C20orf144, C21orf58, C22orf15, C2CD2, C2CD2L, C2CD4B, C3orf62, C4BPA, C5AR2, C5orf24, C6orf47, C8orf88, CA10, CA14, CAB39L, CABLES1, CABP1, CACNA1G, CACNB2, CALCA, CALD1, CALML4, CAMK1G, CAMP, CAPN3, CAPRIN2, CARD8, CASP10, CASP3, CASP6, CAST, CASTOR2, CATSPERT, CAVIN1, CBL, CBR3, CBX1, CBX5, CCDC106, CCDC141, CCDC149, CCDC154, CCDC159, CCDC169, CCDC181, CCDC182, CCDC197, CCDC62, CCDC9B, CCER2, CCL1, CCL25, CCL28, CCN1, CCN5, CCNA1, CCNE1, CCNJ, CCNT2, CCR1, CCR2, CCRL2, CCSER1, CD180, CD209, CD22, CD244, CD300LB, CD300LG, CD302, CD34, CD59, CD63, CD9, CDA, CDC25C, CDC42BPB, CDH18, CDH2, CDH5, CDH7, CDH9, CDK14, CDK5R1, CDKN1A, CDKN1C, CDSN, CDT1, CDV3, CDYL, CDYL2, CEACAM18, CEBPE, CECR2, CELA2A, CELF1, CELF2, CENPC, CENPK, CENPP, CENPU, CEP131, CEP135, CEP68, CERS6, CETP, CFAP126, CFAP53, CFAP61, CFD, CFDP1, CHAD, CHCT1, CHD7, CHN2, CHRM2, CHTF18, CILP2, CKAP2, CKMT2, CLASP2, CLC, CLCF1, CLCN1, CLCN3, CLCN7, CLDN12, CLDN15, CLDN25, CLEC12A, CLEC17A, CLEC2B, CLEC3B, CLEC4A, CLEC7A, CLGN, CLIP4, CLK1, CLN8, CLU, CLUL1, CLVS1, CMC1, CMIP, CNGA3, CNKSR1, CNR2, CNTN1, CNTN2, CNTRL, COCH, COL11A2, COL4A3, COL4A5, COP1, COQ9, CORT, COX16, COX6B1, CPA3, CPB2, CPEB3, CPED1, CPNE6, CPOX, CPSF1, CPT1C, CPT2, CPVL, CR1L, CREB5, CRHBP, CRIM1, CRIPTO, CRNKL1, CRPPA, CRTAC1, CRYGD, CSF3, CSF3R, CSNK1E, CSPP1, CSTA, CTCF, CTIF, CTSD, CTSG, CTSZ, CTU2, CUL3, CXCL10, CXCR2, CXCR5, CXCR6, CXXC1, CXXC5, CYB561A3, CYB5R3, CYP26C1, CYP2C18, CYREN, DAP, DCC, DCT, DCTD, DCXR, DDAH2, DDIT4L, DDO, DEFA4, DEGS2, DENND2D, DENND4C, DENND5B, DEPDC5, DEPP1, DERA, DGAT1, DGKZ, DHCR24, DHODH, DHRS11, DHRS2, DHRS4L2, DHRS9, DHX16, DIO1, DIPK1A, DKK4, DLC1, DLEU7, DLGAP1, DLX3, DMBT1, DMC1, DMKN, DMXL2, DNAH12, DNAH17, DNAH3, DNAI3, DNAJB13, DNAJC6, DOK3, DOK6, DOP1B, DPEP2, DPP3, DPPA4, DPY19L3, DQX1, DRAM1, DRC7, DRC8, DRG1, DSE, DST, DSTYK, DTNA, DTNB, DTX3, DUSP3, DUSP5, DUT, DYNAP, DYRK4, ECE1, ECE2, ECM2, ECRG4, EDARADD, EDEM2, EEF1AKMT2, EEF1D, EFEMP2, EFTUD2, EGFL7, EID3, EIF2AK2, EIF4E3, EIF4G1, EIF5, ELK3, ELMO1, EMC8, EMILIN3, EML2, ENKD1, ENO1, ENPP4, ENPP5, ENTPD1, ENTPD5, EOMES, EPCIP, EPDR1, EPHA10, EPN3, EPS15, EPS8L1, ERBB2, ERC1, ERCC3, EREG, ERF, ERG, ERI3, ERLN, ERVFRD-1, ESM1, ESPL1, ESPNL, ESRP2, ESRRG, ETFBKMT, ETFDH, ETV3L, ETV4, ETV7, EVA1C, EVX2, EXOC3L1, EXT1, EXTL3, EZR, F12, F2RL2, FABP5, FAHD1, FAIM, FAM110A, FAM114A1, FAM13A, FAM167B, FAM169A, FAM174B, FAM184A, FAM216B, FAM222A, FAM234B, FAM78A, FAM78B, FAM89A, FAM90A1, FAR2, FAXDC2, FBP1, FBXO17, FBXO22, FBXO47, FBXO8, FBXO9, FCER1G, FCGR2A, FCGRT, FCRL2, FDPS, FFAR2, FGD4, FGF17, FGF2, FGF20, FGF23, FGFBP1, FGFRL1, FGR, FILIP1, FJX1, FKBP5, FLI1, FLT1, FMN1, FMO1, FNBP1L, FNDC3B, FOXC1, FOXD2, FOXI3, FOXK2, FOXL2, FOXN3, FOXP1, FPR2, FRAT1, FREM1, FSCN1, FURIN, FXYD1, FXYD2, FYB1, FYTTD1, FZD5, FZD6, FZR1, G6PC3, GABRE, GABRG2, GALNT1, GALNT5, GAPT, GAS2L2, GAS2L3, GAS7, GATA5, GBA1, GCA, GCAT, GCHFR, GCNT2, GDF3, GFOD1, GFUS, GHRL, GIPC2, GIT1, GIT2, GJD4, GLB1L2, GLRX2, GLUL, GLYCTK, GLYR1, GNAL, GNAS, GNAZ, GNE, GNG5, GNG8, GOLM2, GOLPH3L, GOLT1A, GORAB, GORASP2, GOT2, GP1BA, GP1BB, GP5, GP9, GPD2, GPLD1, GPN1, GPR150, GPR151, GPR161, GPR173, GPR174, GPR21, GPR31, GPR55, GPR62, GPR65, GPR83, GPR84, GPSM1, GPSM3, GPX2, GPX8, GRAMD1B, GRAMD2B, GRAP2, GRB14, GRB7, GREB1, GRHL1, GRHL3, GRK3, GRM7, GRN, GSDMD, GSG1, GSG1L, GSN, GSTM1, GSTM5, GSTO1, GSTO2, GTF2H1, GTF2I, H1-8, H2AC14, H3-3A, H6PD, HAMP, HAS3, HAUS1, HAVCR1, HBG1, HBS1L, HCCS, HCLS1, HDAC2, HDAC6, HDAC7, HDAC8, HDAC9, HDDC2, HECA, HECTD2, HEG1, HELZ2, HEPACAM2, HFE, HFM1, HGF, HGSNAT, HIPK1, HIPK3, HK3, HLA-DMA, HLA-DRA, HLA-DRB1, HMBS, HMGB1, HMGB2, HMSD, HMX2, HNMT, HNRNPR, HOATZ, HOXA4, HOXA5, HOXB2, HOXC11, HOXC4, HP, HPGDS, HPN, HPS4, HPSE, HRH1, HRH2, HRH4, HSD11B1, HSD17B13, HSF4, HSH2D, HSPA12A, HSPA12B, HSPA14, HTR2B, HTR3A, HTR3D, HTRA4, IBA57, ID3, IER5, IFFO1, IFI44L, IFNGR2, IFRD1, IFT57, IFTAP, IGF1, IGF2BP2, IGF2R, IGFBP3, IGLL1, IHH, IL10, IL12B, IL17D, IL18, IL19, IL1B, IL1R2, IL21R, IL27, IL2RA, IL31RA, IL33R, ILDR2, INO80B, INO80C, INPP5B, INSIG1, INSIG2, INTU, IP6K1, IPCEF1, IQCE, IQCF3, IQGAP2, IQSEC2, IRAK3, IRS4, IRX5, ITGA2B, ITGAE, ITGAM, ITGB1BP1, ITIH1, ITLN1, ITM2B, ITPA, ITPRIP, JAKMIP2, JAML, JMJD1C, JPH2, KAT2B, KATNAL1, KCNA3, KCND3, KCNE1, KCNH2, KCNIP1, KCNIP2, KCNJ15, KCNJ8, KCNQ1, KCTD11, KCTD15, KCTD6, KDM2A, KDM4A, KDM4B, KDM6B, KDM7A, KHDRBS2, KIAA0319, KIAA0513, KIAA0586, KIAA0930, KIAA1549, KIAA1549L, KIF16B, KIT, KIZ, KLHL1, KLHL42, KLHL5, KPNA2, KPNA4, KRAS, KRT17, KRT222, KRT6A, KRT74, KRTAP5-1, KRTAP9-6, KRTCAP3, KYNU, L3MBTL2, LAIR1, LAIR2, LAMB2, LAPTM5, LAX1, LBH, LCP1, LDB1, LDLRAD4, LEF1, LENEP, LFNG, LGALS12, LGALS2, LGALS3, LGALS8, LGALSL, LHX6, LILRA4, LIMA1, LIMK1, LIMK2, LIMS1, LIMS2, LIN28A, LIN7A, LIPN, LMNTD1, LMO2, LMO4, LMO7, LNX1, LOC728392, LONRF2, LPAR1, LPAR6, LPIN1, LPIN2, LPP, LRATD2, LRCH3, LRFN2, LRG1, LRP4, LRRC17, LRRC23, LRRC27, LRRC36, LRRC3B, LRRC57, LRRC8B, LRRC8D, LRRFIP1, LRRIQ3, LRRK1, LSG1, LSM12, LSM7, LTA4H, LTB4R2, LTBP1, LTC4S, LTF, LUZP1, LUZP2, LXN, LY86, LYL1, LYN, LYPD3, LZTS3, MAB21L3, MACF1, MACROH2A1, MADD, MAFG, MANBAL, MANEAL, MAP1A, MAP1LC3A, MAP3K20, MAP3K7CL, MAP4K4, MAP4K5, MAPDA, MAPK10, MAPKBP1, MARCHF6, MARCHF7, MARK2, MAST2, MAST4, MBNL2, MBOAT4, MBP, MCF2L, MCRIP2, MCTP2, MCTS1, MCUB, MDC1, ME3, MED13L, MED21, MEF2C, MELTF, MEST, MET, METTL24, METTL9, MFN1, MFSD6, MGAT5, MGAT5B, MGP, MGRN1, MGST1, MIA2, MIB2, MICAL2, MICALL2, MIDEAS, MIF4GD, MIMS2, MIS18BP1, MKS1, MLC1, MLEC, MLLT10, MMADHC, MMP14, MMP24, MMRN2, MNDA, MORC3, MORN1, MOV10, MPEG1, MPHOSPH10, MPO, MPZL1, MPZL2, MRAS, MRO, MROH6, MRPL10, MRPS21, MRPS23, MS4A3, MS4A4A, MS4A6A, MSC, MSRA, MSRB3, MTAP, MTCL2, MTX1, MYG1, MYH10, MYL10, MYLK4, MYO18A, MYO1C, MYO5C, MYO7A, NAGK, NANOG, NARF, NARS1, NAT1, NAT8, NBL1, NCAPH, NCK1, NCK2, NCMAP, NCOA4, NCOA7, NCR1, NDC1, NDST1, NDUFAF2, NDUFS2, NECTIN4, NEDD4, NEK3, NEK6, NENF, NET1, NEUROD6, NEXN, NFAM1, NFASC, NFE2, NFIA, NFIL3, NFIX, NFYC, NGLY1, NHERF2, NHSL1, NIM1K, NIN, NINJ2, NKAIN2, NKAPL, NLRC4, NLRP12, NLRP3, NME4, NME5, NME7, NNAT, NOP14, NPFF, NPLOC4, NPR2, NR1H3, NR1I2, NRBP2, NREP, NRG1, NRIP2, NRM, NSD1, NSFL1C, NSG1, NSRP1, NTN4, NTNG2, NUDT12, NUDT3, NUP210L, NUP58, NWD1, NXF1, NYNRIN, OBI1, OCSTAMP, OGFRL1, OLFM1, OLFML2A, OLFML3, OLR1, OPRK1, OR10P1, OR2L13, OR2T5, OR3A2, OR52K2, OR5A2, OR5B17, OR6P1, OR7G3, OSBPL1A, OSBPL6, OSBPL8, OSCP1, OSER1, OSGIN1, OTOF, OTUB2, OVCA2, OXER1, OXGR1, OXR1, OXT, P2RY12, P2RY2, PACC1, PACS2, PACSIN2, PADI2, PAFAH1B1, PAK2, PAK6, PALLD, PAQR5, PARD3B, PARP15, PARP6, PARVB, PARVG, PATJ, PATL1, PAXBP1, PCBP4, PCDH15, PCK2, PCYT2, PDE1B, PDE3B, PDE4D, PDE7B, PDE8A, PDGFA, PDHA1, PDIA6, PDLIM1, PDLIM4, PDSS2, PDZD8, PEAR1, PEDS1, PEG3, PER1, PET117, PGAP4, PGBD3, PGLYRP2, PGM1, PGM3, PHACTR2, PHACTR4, PHF10, PHF2, PHF21B, PHGR1, PHLDA1, PHTF1, PICALM, PIEZO1, PIGY, PIGZ, PIK3IP1, PIK3R1, PIK3R5, PILRA, PILRB, PINK1, PIP4P2, PITX2, PIWIL2, PKD1L2, PKN1, PLAAT5, PLAC8, PLAT, PLAU, PLCB2, PLCH1, PLCL2, PLD1, PLD3, PLD4, PLEKHA6, PLEKHB1, PLEKHG7, PLEKHO1, PLPP6, PLXNB1, PMEPA1, PNPLA2, PNPLA7, POLD2, POLE, POLE4, POLR1B, POLR3D, POMT1, PON3, POU2F1, POU3F1, PPARG, PPARGC1B, PPDPF, PPFIBP1, PPFIBP2, PPIB, PPM1H, PPP1R12B, PPP1R12C, PRAM1, PRDM1, PRDM13, PRDM8, PREB, PRG2, PRKAG1, PRKAR1A, PRKCQ, PRKD3, PRKRA, PROCR, PROM1, PRR14, PRR16, PRSS22, PRSS8, PRTN3, PSAP, PSKH1, PSMA8, PSMB1, PSMD3, PSMG1, PTBP2, PTCH1, PTCHD4, PTGDR, PTGR2, PTGS1, PTGS2, PTH2R, PTHLH, PTP4A1, PTP4A2, PTPN4, PTPRA, PTPRB, PTX4, QDPR, QPCT, QPRT, QRFPR, RAB11FIP1, RAB11FIP3, RAB19, RAB31, RAB37, RAB40C, RAB44, RABGAP1L, RABGGTB, RAC2, RAI14, RALB, RAMP1, RAN, RAPH1, RAPSN, RARA, RASD1, RASGRP3, RASSF2, RBBP6, RBFOX2, RBL2, RBM19, RBM47, RBMS2, RBP7, RCAN1, RCC2, RCOR1, RCOR3, RECQL4, REEP1, REEP2, REM2, REPIN1, RETN, RETREG1, RFPL2, RGS4, RHBDF2, RHBDL1, RHD, RHOBTB2, RHOBTB3, RHOH, RHOT1, RIC8B, RIN2, RING1, RIPOR2, RIPOR3, RMDN1, RNASEH2B, RNF135, RNF145, RNF185, RNF19A, RNF213, RNF39, ROBO4, ROPN1L, RPH3AL, RPN1, RPS27A, RPS6KA5, RRAD, RREB1, RRM2B, RRP1B, RSAD2, RSPH6A, RSPH9, RTKN, RUNX2, RUSF1, RWDD3, RWDD4, RXFP4, S100A11, S100A12, S100A13, S100A14, S100A7A, S100A8, S100P, S1PR3, SALL2, SALL3, SAMD11, SAMD13, SBF2, SCAF8, SCAMP2, SCD5, SCG5, SCIMP, SCNN1A, SCOC, SCRG1, SCRIB, SDAD1, SDE2, SDHAF1, SDHAF3, SDK1, SEC24B, SEC24D, SELENOH, SELENOP, SEMA4A, SEMA6D, SEPTIN8, SEPTIN9, SERHL2, SERINC5, SERPINB6, SERPINE2, SESTD1, SFRP2, SFT2D1, SGIP1, SGK1, SGK2, SGK3, SH2D3C, SH3BGR, SH3BGRL, SH3BP2, SH3BP5, SH3RF1, SHC1, SHF, SHISA4, SIAE, SIAH3, SIGLEC7, SIGLEC8, SIL1, SIN3B, SIPA1L1, SIRPB2, SKI, SLAIN1, SLC10A1, SLC10A4, SLC10A5, SLC11A2, SLC12A9, SLC15A3, SLC19A2, SLC23A1, SLC25A10, SLC25A18, SLC25A25, SLC26A8, SLC2A1, SLC2A14, SLC2A5, SLC2A9, SLC35D2, SLC35D3, SLC38A11, SLC38A4, SLC39A1, SLC39A10, SLC39A12, SLC39A13, SLC39A14, SLC43A2, SLC44A2, SLC44A4, SLC45A4, SLC4A4, SLC4A8, SLC52A1, SLC5A5, SLC6A12, SLC7A1, SLC7A5, SLC7A8, SLC8A1, SLC9C2, SLCO4A1, SLFN12, SLFN12L, SLFN13, SLITRK1, SMAD1, SMAD2, SMAP2, SMARCA2, SMC2, SMG6, SMIM11, SMIM19, SMIM3, SMPD2, SMTNL2, SNAP23, SNCB, SND1, SNORC, SNRPF, SNUPN, SNX10, SNX22, SNX24, SNX9, SORBS2, SORT1, SOSTDC1, SOWAHA, SOX1, SP7, SPAAR, SPATA12, SPATA13, SPATS1, SPATS2, SPEM2, SPI1, SPIB, SPINK6, SPINT2, SPMIP6, SPOCD1, SPON1, SPP1, SPRED2, SPRR2B, SPTSSA, SPTSSB, SREBF1, SRGAP3, SRGN, SRSF10, SRXN1, SSH3, SSPN, SSR3, SSRP1, ST6GALNAC4, ST8SIA6, STARD10, STARD13, STAT5A, STK38L, STK39, STON1-GTF2A1L, STX11, SUCO, SULT1A1, SULT1C2, SULT1C4, SULT1E1, SULT6B1, SUN2, SUOX, SURF2, SUV39H2, SWSAP1, SYCE1, SYNE1, SYNE3, SYNE4, SYNGR1, SYNGR3, SYNJ1, SYNPO, SYPL2, SYT1, TACSTD2, TAGLN3, TAMALIN, TANK, TARM1, TAS2R19, TASL, TBC1D14, TBC1D22A, TBC1D22B, TBC1D23, TCF4, TCF7, TCFL5, TCN1, TCN2, TEC, TEKTIP1, TENT4A, TEX26, TEX9, TFAP2E, TFDP2, TGFA, TGFB2, THNSL2, THSD7A, THUMPD2, TICAM2, TIFAB, TIMM10, TIMP2, TJAP1, TLE3, TLK1, TLR4, TLR6, TLX3, TM4SF1, TM9SF3, TMCC2, TMCO1, TMEFF1, TMEM100, TMEM131L, TMEM144, TMEM170B, TMEM184B, TMEM220, TMEM229B, TMEM232, TMEM25, TMEM273, TMEM59, TMEM62, TMEM71, TMEM91, TMEM94, TMOD4, TMPRSS13, TMT1A, TNFAIP6, TNFAIP8L2-SCNM1, TNFRSF11A, TNFSF13, TNFSF13B, TNIP3, TNK1, TOM1, TOP1MT, TOX, TP53I3, TP53RK, TP63, TP73, TPI1, TPM1, TPM3, TPP1, TPRA1, TPRN, TRA2B, TRAF3IP2, TRAF6, TRAK1, TRAK2, TREM1, TREM2, TREML2, TRIL, TRIM13, TRIM2, TRIM21, TRIM24, TRIM47, TRIM6, TRIM6-TRIM34, TRIM67, TRIP6, TRPC3, TRPC7, TRPM2, TSC2, TSC22D2, TSEN2, TSGA13, TSHZ3, TSPAN12, TSPAN32, TSPAN4, TSPYL4, TSR3, TTC21B, TTC23, TTC31, TUT4, TXNL1, TYRO3, TYROBP, UBA7, UBASH3B, UBE2E1, UBE3C, UBLCP1, UBR1, UBTF, UBXN1, UBXN2A, UFC1, UGDH, UGT3A1, UGT3A2, UNC13D, UPF1, UPRT, URB1, UROC1, USP13, USP21, USP25, USP42, USP48, USP50, USP7, UTP23, VAMP1, VAMP8, VASH1, VCAM1, VDAC1, VENTX, VEPH1, VGLL4, VKORC1, VNN1, VOPP1, VPS37C, VSIG2, VSTM1, VWA5B2, WBP1L, WDFY4, WDR86, WNT10A, WT1, WWP1, XBP1, XKR4, XXYLT1, YPEL1, YPEL2, YPEL4, YTHDF1, YWHAB, YWHAZ, ZACN, ZBED3, ZBP1, ZBTB14, ZBTB18, ZBTB38, ZBTB42, ZBTB44, ZC2HC1C, ZC3H8, ZCCHC14, ZCCHC8, ZEB2, ZGPAT, ZKSCAN2, ZMYM1, ZMYND11, ZMYND15, ZNF124, ZNF205, ZNF22, ZNF236, ZNF276, ZNF358, ZNF362, ZNF366, ZNF385A, ZNF385B, ZNF385D, ZNF436, ZNF438, ZNF496, ZNF497, ZNF518B, ZNF564, ZNF608, ZNF619, ZNF641, ZNF670, ZNF69, ZNF709, ZNF730, ZNF765, ZNF821, ZNF860, ZSCAN9
Column: 41375_2025_2519_MOESM3_ESM.xlsx-Hypermethylated_P3-GeneName

Genes (585): AADACL3, AAGAB, ABLIM1, ABR, ABTB3, ACKR3, ACKR5, ADAD2, ADGRE1, ADGRG3, ADGRG6, ADGRG7, ADTRP, AGO4, AGPS, AGRP, AGTR1, AGTRAP, AGXT, AHCYL1, AIFM2, ALDH1A1, ALDH4A1, ALDH5A1, AMOTL1, AMPD3, ANGEL2, ANKRD1, ANKRD13C, ANKRD22, ANKRD6, AOC1, AOC2, AP3M2, AQP8, AQP9, ARG1, ARHGAP45, ASGR2, ASIC3, ATG7, ATP11A, ATP2C1, ATP6V1C2, ATP6V1E1, AVP, AXDND1, B3GALNT1, B4GALT2, BAZ2B, BFSP1, BIN2, BMX, BPIFA1, BRAT1, BRCA2, BST2, BTNL8, C10orf105, C11orf42, C11orf71, C1GALT1, C1QTNF3, C1orf141, C1orf216, C20orf141, C20orf144, C21orf58, C22orf31, C3orf62, C5AR2, C5orf24, CALM2, CAST, CBFA2T2, CCDC154, CCDC57, CCDC9B, CCL20, CCL25, CCL28, CCN5, CCNT2, CD177, CD302, CDA, CDCP2, CDH7, CDSN, CDYL, CEACAM18, CEACAM8, CEBPZOS, CELF1, CELF6, CETP, CFAP53, CFAP61, CHI3L1, CHIT1, CHN2, CHPT1, CLDN12, CLEC12A, CLEC3B, CLEC7A, CLEC9A, CLGN, CLRN1, CLXN, CMAS, CNTN1, CNTRL, COLGALT2, COPG1, COPS9, CPA3, CPB2, CPNE6, CPOX, CRADD, CRLF3, CRPPA, CRYGD, CSF3R, CSGALNACT1, CSPP1, CSTA, CTNNAL1, CTSE, CTSF, CTSG, CXCR2, CXXC1, CYP19A1, CYP2C18, CYREN, DAB1, DDO, DEFA4, DENND2D, DEPDC7, DHCR24, DHODH, DHRS11, DHRS4L2, DHRS9, DLGAP1, DMC1, DOP1B, DOT1L, DPY19L3, DRG1, DTNA, DTNB, DUSP3, DYRK4, EDARADD, EDEM2, EID3, ELANE, ELN, ENC1, ENDOD1, ENO1, ENPP4, EPHA1, EPHA2, EPN3, EPS15, ERG, ERLN, ESD, ETFDH, EXT1, EZR, F12, F2RL2, F8, FABP5, FAM107B, FAM163B, FAM216B, FAM50B, FAR2, FAS, FASTKD2, FBXO8, FBXO9, FCER1G, FCN1, FFAR3, FGD4, FNDC3B, FPR2, FRAT2, FUCA1, FXN, FXYD1, FYB1, FZR1, G0S2, GABRB3, GALC, GAS7, GATAD2A, GCA, GFI1, GFOD1, GFRA3, GHRL, GINS1, GIPR, GIT2, GLRX2, GLYCTK, GORASP2, GPD2, GPLD1, GRAMD4, GREB1, GRM4, GRN, GSTM1, GTF2H1, GUCY1B1, GYG1, H1-8, HAL, HAUS1, HCLS1, HDDC2, HIPK3, HK1, HLA-DMA, HLCS, HNRNPA3, HNRNPLL, HRCT1, HRH4, HTR4, HTRA4, HYAL2, IBA57, ICAM4, IDH2, IFI44L, IFITM10, IFNGR2, IFT57, IKBKG, IL12B, IL19, IL1B, IL33R, IL6, INPP1, IQSEC2, IRAK3, IRF5, ITGA2B, ITGB1BP1, ITPRIP, JPH2, KANK1, KCNE1, KCNJ15, KCNQ1, KDM4A, KDM6B, KIAA1210, KIAA1549L, KIF5B, KRT17, LAIR1, LAIR2, LAX1, LCN2, LDAF1, LGALS1, LGALS12, LGALS2, LGALS3, LGALSL, LHX6, LIMK2, LIMS1, LIN7A, LIN7B, LITAF, LMNTD1, LMO2, LPIN2, LPL, LRFN1, LRG1, LRRC71, LRRFIP1, LRRK1, LTA4H, LTB4R2, LTBP1, LYPD8, MAB21L3, MAGIX, MANBAL, MAP1LC3A, MAP1S, ME3, MED13L, MEF2B, MET, METTL24, METTL9, MGRN1, MGST1, MIA2, MIB2, MICAL2, MISO1, MKS1, MMP14, MNDA, MOGS, MPIG6B, MPP3, MRAS, MRO, MROH6, MRPL33, MRPS23, MS4A3, MS4A6A, MSRB3, MTHFD1L, MTURN, MUC2, MUTYH, MYG1, MYH10, MYLK4, NAA60, NARF, NBL1, NCOA4, NDFIP1, NDST1, NDUFAF2, NDUFS2, NDUFS8, NEIL3, NET1, NINJ2, NLGN3, NLRC4, NOSTRIN, NOX1, NPFF, NR1I2, NSRP1, NTNG2, NUP93, NWD1, OCIAD1, OIT3, OLFM4, OLFML2A, OLR1, OR10P1, OR2B11, OR2L5, OR2M5, OR3A2, OR52K2, OR5A2, OSBPL1A, OSGIN1, OTUB1, OTUB2, OVCA2, P2RY12, P2RY2, PADI6, PARVG, PCYT2, PDE11A, PDE4D, PDHA1, PDZK1IP1, PFKFB3, PGAP4, PGBD3, PGLYRP1, PGLYRP2, PHACTR4, PHGDH, PHKG1, PI3, PIGY, PIK3R1, PIK3R5, PILRB, PIWIL2, PLA2G2A, PLAAT5, PLCH1, PLD1, PLD6, PLIN4, PLPP6, PLVAP, PNMA8B, PNPLA2, PODNL1, POLR3D, PPARG, PPARGC1B, PPBP, PPIB, PPP4R2, PRAM1, PRDM8, PRG2, PRKCZ, PRL, PRR16, PRSS8, PTCHD4, PTGDS, PTGER2, PTGR2, PTGS1, PTH2R, PTK6, PTP4A2, PTPN4, PTPN7, PTPRB, PTX4, PYGL, RAB1B, RAB27B, RAB44, RABGGTB, RAPSN, RBM19, RCAN1, RETREG1, RGMA, RGPD5, RHBDF2, RHBG, RHD, RIPOR3, RMDN1, RNASE11, RNASE2, RNF14, RNF145, RNF19A, RNF213, RPS20, RPS6KA1, S100A11, S100A14, S100A7A, S100A8, S100P, SACS, SCRG1, SELENOP, SENP6, SERPINB13, SERPINB3, SGK2, SH2D3C, SH3BP5, SH3KBP1, SHROOM4, SIRT2, SIRT5, SIRT7, SLAIN1, SLC10A1, SLC10A5, SLC27A3, SLC29A1, SLC35B1, SLC37A1, SLC39A10, SLC40A1, SLC44A2, SLC45A4, SLC4A8, SLC50A1, SLC6A9, SLX4, SMAP2, SMNDC1, SNUPN, SNX24, SPART, SPATA13, SPATS2, SPEM2, SPON1, SPP1, SPRED2, SPRR2B, SPTA1, SRGN, SRPRB, SS18L2, SSR2, STARD10, STARD6, STK38L, STON1-GTF2A1L, SULT1E1, SULT6B1, SURF4, SYCN, SYNE3, SYNPO, SYS1, SZT2, TAF10, TARM1, TARP, TBC1D22B, TBC1D23, TCEA2, TCF4, TCFL5, TCIRG1, TCN1, TEKTIP1, TEX101, THNSL2, TLR3, TM4SF1, TMCC2, TMEM100, TMEM106C, TMEM114, TMEM150A, TMEM154, TMEM191B, TMEM204, TMEM71, TMEM94, TNIP3, TNK2, TP53RK, TPI1, TPRA1, TRIP6, TTC21B, TTC32, TUBGCP3, UBE3C, UBXN2A, UEVLD, UHRF1, USP21, USP54, UTP23, VAMP1, VCAM1, VKORC1, WBP11, XXYLT1, YIPF1, YWHAZ, ZBED6, ZC3H8, ZCCHC14, ZEB2, ZFP92, ZFPL1, ZNF408, ZNF619, ZNF668, ZNF74, ZNF844
Column: 41375_2025_2519_MOESM3_ESM.xlsx-Hypermethylated_P4-GeneName

Genes (761): ABCC6, ABHD15, ABI3BP, ABLIM1, ABR, ACOT12, ACY3, ADAMTS6, ADCK1, ADGRA2, ADGRG7, ADORA2B, ADORA3, AEBP2, AFAP1L2, AFF1, AGPAT3, AGR2, AGR3, AHNAK, AKAP10, AKR1C2, ALDH1A1, ALDH8A1, ALG5, ALX1, AMN, AMN1, ANAPC7, ANGPT2, ANK2, ANKLE2, ANXA1, ANXA2, AOX1, AP2A2, AP4E1, APBA1, APBB1IP, APOBEC3A_B, ARHGAP15, ARHGAP18, ARHGAP22, ARHGAP23, ARHGAP25, ARHGAP27, ARHGEF16, ARHGEF3, ARHGEF38, ARID1A, ARID5B, ARL5B, ARSB, ASB13, ASB4, ASGR2, ASXL1, ATG16L1, ATP6V1H, ATP7B, ATP8B4, ATXN1, AVP, B3GLCT, BANF2, BARHL2, BCAR1, BCKDHA, BCL2, BCL2L11, BCL2L14, BCO1, BET1, BHMT, BICD1, BLVRA, BMERB1, BMP2K, BNIP3, BPGM, BTG3, BUB1B, C1S, C1orf162, C1orf21, C1orf226, C1orf54, C4orf46, C4orf50, C8orf34, CAB39L, CACNA1D, CALCRL, CALN1, CAMTA1, CAPG, CAPZA2, CAST, CBLB, CC2D2A, CC2D2B, CCDC149, CCDC181, CCDC188, CCL25, CCN1, CCNG2, CCNYL1, CCR7, CD180, CD2, CD200R1, CD209, CD84, CD86, CDA, CDC123, CDC27, CDCA7, CDH22, CDH7, CDIP1, CELF2, CFAP126, CFAP418, CFB, CFDP1, CHCHD6, CHD7, CHML, CHN1, CHN2, CIAO2A, CIROZ, CLASP2, CLEC3B, CLIC3, CLMP, CLRN1, CLUL1, CLYBL, CNTN4, COL17A1, COL23A1, CORIN, CORO2B, CORT, CPA3, CPEB3, CPED1, CPN1, CPS1, CRLF3, CROCC, CSNK1G3, CSNK2A2, CSNK2A3, CST11, CST7, CTAGE9, CTBP2, CTNND2, CTSB, CTSK, CTSS, CUBN, CUEDC1, CUX1, CWH43, CXCR4, CXXC5, CYB561A3, CYP2C18, CYRIB, DAAM2, DAP, DAPP1, DCC, DCDC1, DCLK2, DCTD, DCUN1D4, DEPDC1, DFFA, DGKH, DIP2B, DKK4, DLG1, DLX3, DNAH12, DNAH9, DNAI3, DNAJC6, DOCK9, DPP10, DPP4, DQX1, DSP, DTNB, DTNBP1, DTX1, DTX4, DUSP16, DUSP26, DUSP4, DUSP5, DYRK1A, DYSF, DYTN, DZIP3, E2F5, EBF1, EDARADD, EDEM3, EDIL3, EGR3, EID1, EIF2B3, EIF4E1B, ELAVL4, ELK3, EPHA5, ERI3, ERICH3, ETFBKMT, ETV4, ETV6, EXOC6, EXTL2, EXTL3, FAAH, FABP7, FAM133B, FAM13A, FAM13C, FAM177B, FAM181B, FAM222A, FAM241A, FAM24A, FAT4, FAXDC2, FBL, FBN2, FBRSL1, FBXL4, FCER1A, FFAR2, FGF7, FGFBP1, FGFR2, FHL5, FLI1, FLRT1, FLT4, FMN1, FMNL2, FNIP2, FOXB2, FOXK1, FREM1, FRMD3, FRMD4A, FSBP, FSCN1, FTCDNL1, FTMT, G6PC2, GAB1, GAB2, GABRR1, GAD2, GALNT5, GALNT7, GATM, GFOD1, GHRL, GLIS2, GMCL1, GMDS, GNA12, GNB1L, GNB4, GNE, GPBP1, GPER1, GPR146, GPR156, GPR160, GPR176, GPR183, GPR22, GPR31, GPR39, GPX8, GRHL2, GRHL3, GRIA2, GRIN2C, GSTCD, GSTT1, H1-0, HAGH, HAS3, HAVCR1, HBS1L, HHAT, HINT3, HLA-DOB, HLF, HNMT, HOXA4, HOXB3, HPGDS, HPS3, HRH1, HSD11B1, HSF2, HTR2A, HTR2B, HTRA3, IGF1R, IGSF9, IL1A, IL2RA, IMPG1, IPCEF1, IRAK2, IRX6, ISM2, ITIH5, ITM2B, JAML, JARID2, JPH1, KANK1, KCNA3, KCNC4, KCNIP1, KCNIP2, KCNJ18, KCNJ8, KCNQ1, KCTD12, KCTD6, KDM4B, KDR, KEAP1, KIAA0319, KIRREL1, KLF12, KLF9, KLHL18, KNOP1, KPNA4, KRR1, KRT222, KRTAP2-3, KSR2, LAMA3, LAMB2, LATS2, LBP, LDLRAD3, LDLRAD4, LETM1, LGALS2, LGMN, LILRA5, LIMCH1, LIMK1, LIMS1, LINGO2, LMO3, LNPEP, LOC728392, LOX, LRP2, LRP5, LRRC17, LRRC20, LRRC8B, LRRC8C, LRRFIP2, LTA4H, LTBR, LUZP1, LY9, LYZL2, MAD2L1, MAK, MALSU1, MAML1, MAP3K1, MAP3K8, MAPK10, MAS1L, MAST4, MATN2, MATN4, MCF2L, MECOM, MED13, MED27, MEIS1, MERTK, MET, METTL9, MEX3C, MGA, MKNK1, MLLT1, MLLT10, MMP17, MMRN1, MN1, MRPL21, MRTFA, MSRB3, MTF1, MTMR2, MXD4, MXRA8, MYBBP1A, MYBPC1, MYL4, MYO16, MYO18A, MYO7A, MYOM2, MYRFL, NANOS1, NAP1L1, NCOA3, NCOR2, NDNF, NDUFV2, NEB, NEDD4, NEUROD2, NEXN, NFE2L2, NFIA, NFIX, NID2, NIPAL4, NKAPL, NLK, NOXO1, NPSR1, NR2F1, NRGN, NRIP2, NRP2, NRTN, NRXN3, NTAN1, NUP210L, NXPH1, OGFRL1, OIT3, OPTC, OR2B11, ORAI2, OSBPL6, OSGIN1, OTUD6B, OTULINL, OXR1, OXT, P2RX5, P2RY14, PAG1, PALLD, PALMD, PAPOLG, PARP1, PATL1, PCDH9, PCDHGC5, PDAP1, PDE4DIP, PDE7B, PDK4, PEX14, PEX2, PEX39, PFN3, PGM3, PHLDA1, PIGU, PIK3C2G, PIK3R1, PIK3R5, PIMREG, PIRT, PITPNA, PIWIL4, PJA2, PKIA, PLA2G4A, PLBD1, PLCB2, PLEKHM3, PLIN2, PNMA2, POMK, PPARGC1A, PPM1L, PRDM10, PRDM13, PRDM14, PRDM15, PRDM8, PRICKLE2, PRKCD, PRKCE, PRKG2, PRMT2IP, PRP4K, PRR15L, PRSS16, PRSS36, PSEN2, PTH2R, PTN, PTP4A2, PTPRA, PWWP2B, PXDC1, QKI, R3HCC1, RAB31, RABGAP1L, RAD52, RANBP3, RAP1GAP, RAPGEF2, RASL11B, RBFOX1, RBFOX2, RBMS1, RBMS3, RCAN1, RCC2, RCE1, RDH14, RERE, RFTN1, RFXAP, RGMA, RHOU, RIN3, RIPOR2, RLF, RNF122, RNF19A, RNF39, ROR1, RP1L1, RPL38, RPS6KA2, RPTN, RPUSD4, RRAS2, RREB1, RTN4, SALL1, SALL2, SAMD13, SAXO6, SCAF8, SCGB1A1, SCLY, SCUBE3, SDC1, SEC61A2, SELENOP, SELL, SERINC5, SERP2, SERPINF1, SERTAD2, SESN3, SESTD1, SETD9, SFTPB, SGIP1, SGPP2, SH3RF1, SHF, SHLD1, SHROOM3, SIDT1, SIL1, SINHCAF, SIPA1L1, SIX2, SKOR1, SLC15A3, SLC20A2, SLC22A6, SLC23A2, SLC25A24, SLC35D3, SLC35F2, SLC38A10, SLC38A4, SLC39A10, SLC43A1, SLC44A2, SLC60A2, SLC7A8, SLC8A2, SLC9C1, SLC9C2, SLCO3A1, SLITRK1, SMIM32, SMYD3, SOCS2, SOD1, SOD3, SORBS1, SORD, SORL1, SORT1, SOWAHA, SOX5, SP4, SPATA13, SPATS1, SPATS2L, SPEG, SPEN, SPG21, SPIDR, SPMIP2, SPP2, SPR, SPRED2, SPRR2B, SPSB1, SRC, SSB, SSBP2, SSH1, SSPN, ST3GAL1, ST6GAL1, ST6GALNAC5, STAC, STARD9, STC1, STOX2, STRA8, SUCNR1, SYNE1, SYNE2, TAB2, TASP1, TATDN3, TBATA, TBC1D1, TBC1D16, TBC1D22A, TBCD, TBL1XR1, TCAF1, TCF12, TCN1, TERF1, TET3, TEX22, TFDP2, TGFBI, TIAM1, TIPARP, TLE6, TMCC1, TMCC2, TMEM156, TMEM170A, TMEM247, TMEM25, TMEM268, TMEM270, TMEM41B, TMEM45B, TNFAIP8L2-SCNM1, TNFSF18, TNIP3, TNS3, TNXB, TOGARAM2, TOP1MT, TP53BP2, TPST1, TRAK1, TREH, TRIM14, TRIM2, TRIM29, TRIM32, TRIM6-TRIM34, TRIM61, TRIOBP, TRMT11, TRPM3, TSNARE1, TSPAN9, TTC1, TTC34, TTC39C, TTLL7, TTYH2, TTYH3, TUBB, TXNRD1, TYW5, UBE2E1, UBE2E2, UBE2H, UBE2J1, UBE3C, UBXN7, UNC5C, UPB1, UTP6, UTRN, VANGL1, VAPB, VARS2, VEPH1, VWA3A, WBP1L, WIPI2, WNT10A, WNT5A, WWOX, YPEL4, ZBTB18, ZBTB20, ZC3H12C, ZDHHC22, ZEB2, ZFP36L1, ZFP64, ZFPM2, ZIC1, ZKSCAN4, ZMAT4, ZMYM4, ZMYND15, ZNF276, ZNF385A, ZNF407, ZNF423, ZNF474, ZNF787, ZNRF1
Column: 41375_2025_2519_MOESM3_ESM.xlsx-Hypermetylated_M-B-GeneName

Genes (353): AAGAB, ABLIM1, ABR, ACKR3, ACKR5, ADGRG7, ADTRP, AGPS, AGRP, AHCYL1, AIFM2, ALDH1A1, ALDH4A1, ALDH5A1, AMOTL1, AMPD3, ANKRD1, ANKRD13C, ANKRD22, ANKRD6, AOC2, AQP8, AQP9, ARG1, ASGR2, ATP6V1E1, AVP, AXDND1, BAZ2B, BIN2, BRAT1, C10orf105, C11orf42, C1QTNF3, C1orf141, C1orf216, C20orf141, C20orf144, C21orf58, C3orf62, C5AR2, C5orf24, CAST, CCDC154, CCDC9B, CCL25, CCL28, CCN5, CCNT2, CD302, CDA, CDH7, CDSN, CDYL, CEACAM18, CELF1, CETP, CFAP53, CFAP61, CHN2, CLDN12, CLEC12A, CLEC3B, CLEC7A, CLGN, CNTN1, CNTRL, CPA3, CPB2, CPNE6, CPOX, CRPPA, CRYGD, CSF3R, CSPP1, CSTA, CTSG, CXCR2, CXXC1, CYP2C18, CYREN, DDO, DEFA4, DENND2D, DHCR24, DHODH, DHRS11, DHRS4L2, DHRS9, DLGAP1, DMC1, DOP1B, DPY19L3, DRG1, DTNA, DTNB, DUSP3, DYRK4, EDARADD, EDEM2, EID3, ENO1, ENPP4, EPN3, EPS15, ERG, ERLN, ETFDH, EXT1, EZR, F12, F2RL2, FABP5, FAR2, FBXO8, FBXO9, FCER1G, FGD4, FNDC3B, FPR2, FXYD1, FYB1, FZR1, GAS7, GCA, GFOD1, GHRL, GIT2, GLRX2, GLYCTK, GORASP2, GPD2, GPLD1, GREB1, GRN, GSTM1, GTF2H1, H1-8, HAUS1, HCLS1, HDDC2, HIPK3, HLA-DMA, HRH4, HTRA4, IBA57, IFI44L, IFNGR2, IFT57, IL12B, IL19, IL1B, IL33R, IQSEC2, IRAK3, ITGA2B, ITGB1BP1, ITPRIP, JPH2, KCNE1, KCNJ15, KCNQ1, KDM4A, KDM6B, KIAA1549L, KRT17, LAIR1, LAIR2, LAX1, LGALS12, LGALS2, LGALS3, LGALSL, LHX6, LIMK2, LIMS1, LIN7A, LMNTD1, LMO2, LPIN2, LRG1, LRRFIP1, LRRK1, LTA4H, LTB4R2, LTBP1, MAB21L3, MANBAL, MAP1LC3A, ME3, MED13L, MET, METTL24, METTL9, MGRN1, MGST1, MIA2, MIB2, MICAL2, MKS1, MMP14, MNDA, MRAS, MRO, MROH6, MRPS23, MS4A3, MS4A6A, MSRB3, MYG1, MYH10, MYLK4, NARF, NBL1, NCOA4, NDST1, NDUFAF2, NDUFS2, NET1, NINJ2, NLRC4, NPFF, NR1I2, NSRP1, NTNG2, NWD1, OLFML2A, OLR1, OR10P1, OR3A2, OR52K2, OR5A2, OSBPL1A, OSGIN1, OTUB2, OVCA2, P2RY12, P2RY2, PARVG, PCYT2, PDE4D, PDHA1, PGAP4, PGBD3, PGLYRP2, PHACTR4, PIGY, PIK3R1, PIK3R5, PILRB, PIWIL2, PLAAT5, PLCH1, PLD1, PLPP6, PNPLA2, POLR3D, PPARG, PPARGC1B, PPIB, PRAM1, PRDM8, PRG2, PRR16, PRSS8, PTCHD4, PTGR2, PTGS1, PTH2R, PTP4A2, PTPN4, PTPRB, PTX4, RAB44, RABGGTB, RAPSN, RBM19, RCAN1, RETREG1, RHBDF2, RHD, RIPOR3, RMDN1, RNF145, RNF19A, RNF213, S100A11, S100A14, S100A7A, S100A8, S100P, SCRG1, SELENOP, SGK2, SH2D3C, SH3BP5, SLAIN1, SLC10A1, SLC10A5, SLC39A10, SLC44A2, SLC45A4, SLC4A8, SMAP2, SNUPN, SNX24, SPATA13, SPATS2, SPEM2, SPON1, SPP1, SPRED2, SPRR2B, SRGN, STARD10, STK38L, STON1-GTF2A1L, SULT1E1, SULT6B1, SYNE3, SYNPO, TARM1, TBC1D22B, TBC1D23, TCF4, TCFL5, TCN1, TEKTIP1, THNSL2, TM4SF1, TMCC2, TMEM100, TMEM71, TMEM94, TNIP3, TP53RK, TPI1, TPRA1, TRIP6, TTC21B, UBE3C, UBXN2A, USP21, UTP23, VAMP1, VCAM1, VKORC1, XXYLT1, YWHAZ, ZC3H8, ZCCHC14, ZEB2, ZNF619
Column: 41375_2025_2519_MOESM3_ESM.xlsx-Hypermethylated_P3_P4-GeneName

Genes (43): ABLIM1, ABR, ADGRG7, ALDH1A1, ASGR2, AVP, CAST, CCL25, CDA, CDH7, CHN2, CLEC3B, CPA3, CYP2C18, DTNB, EDARADD, GFOD1, GHRL, KCNQ1, LGALS2, LIMS1, LTA4H, MET, METTL9, MSRB3, OSGIN1, PIK3R1, PIK3R5, PRDM8, PTH2R, PTP4A2, RCAN1, RNF19A, SLC39A10, SLC44A2, SPATA13, SPRED2, SPRR2B, TCN1, TMCC2, TNIP3, UBE3C, ZEB2
Column: 41375_2025_2519_MOESM3_ESM.xlsx-Hypermethylated_P3_P4_M-B-GeneName

Paper: PMC11976269 (part 2 of 3)
